Gene lists read by software from the paper's tables and supplementary files (Rummagene). Names were converted to human gene symbols, whatever the organism studied; row order is not kept.

Genes (11): AIM2, KDM2A, CCDC82, CHMP4C, CEP97, CFB, LGALS3, F11R, BIRC3, ACYP1, EXPH5
Column: jci-136-205579-s017.xlsx-Fig_S5I-Unnamed_0

Genes (8): EXPH5, AIM2, LGALS3, CEP97, ACYP1, F11R, CFB, CCDC82
Column: jci-136-205579-s017.xlsx-Fig_S5J-Unnamed_0

Paper: PMC13722394
